Paper: PMC13744652
Gene lists read by software from the paper's tables and supplementary files (Rummagene). Names were converted to human gene symbols, whatever the organism studied; row order is not kept.

Column: MCO2-7-e71146-s017.xlsx-Sheet1-Gene_signatures_used_to_characterize_CD8_T_cells
Genes (10): ACTN1, CCR7, FOXO1, FOXP1, IL7R, KLF2, KLF3, LEF1, SELL, TCF7

Column: MCO2-7-e71146-s017.xlsx-Sheet1-Unnamed_1; MCO2-7-e71146-s016.xlsx-Sheet1-Exhaustion
Genes (14): BTLA, CD160, CD244, CTLA4, ENTPD1, HAVCR2, LAG3, LAIR1, LAYN, LILRB1, PDCD1, TIGIT, TOX, VSIR

Column: MCO2-7-e71146-s017.xlsx-Sheet1-Unnamed_2
Genes (56): BATF, CALM1, CALM2, CALM3, CAST, CD247, CD3D, CD3E, CD3G, CSK, DOK1, DOK2, DUSP1, DUSP10, DUSP2, DUSP4, DUSP5, FOS, FOSB, FOSL1, FOSL2, FYN, IRF4, JUN, JUNB, JUND, LAT, LCK, NFATC1, NFATC2, NFATC3, NFATC4, NR4A1, NR4A2, NR4A3, PAG1, PLCG1, PLCG2, PLEK, PPP3CA, PPP3CC, PTPN11, PTPN2, PTPN22, PTPN4, PTPN6, PTPN7, PTPRC, PTPRCAP, S100A10, S100A11, S100A13, S100A4, S100A6, SH2D2A, ZAP70

Column: MCO2-7-e71146-s017.xlsx-Sheet1-Unnamed_3
Genes (22): CAPN2, CST3, CST7, CSTB, CTSA, CTSB, CTSC, CTSD, CTSW, GNLY, GZMA, GZMB, GZMH, GZMK, IFNG, LAMP1, LAMP3, PRF1, SERPINB1, SERPINB6, SERPINB9, TNF

Column: MCO2-7-e71146-s017.xlsx-Sheet1-Unnamed_4
Genes (14): ADAM10, ADAM8, CD70, CSF1, IL10RA, IL16, IL17RA, IL18RAP, IL21R, IL2RB, IL2RG, IL32, IL9R, METRNL

Column: MCO2-7-e71146-s017.xlsx-Sheet1-Unnamed_5
Genes (16): CCL3, CCL4, CCL4L1, CCL4L2, CCL5, CCR4, CCR5, CCR7, CXCL13, CXCL8, CXCR3, CXCR4, CXCR5, CXCR6, XCL1, XCL2

Column: MCO2-7-e71146-s017.xlsx-Sheet1-Unnamed_6
Genes (13): CBLB, DGKA, EGR2, EGR3, ITCH, IZUMO1R, LAG3, NFATC2, NR4A1, NRP1, NT5E, RNF128, TOB1

Column: MCO2-7-e71146-s017.xlsx-Sheet1-Unnamed_7
Genes (11): CHUK, IKBKB, IKBKG, NFKB1, NFKB2, NFKBIA, NFKBIB, NFKBIZ, REL, RELA, RELB

Column: MCO2-7-e71146-s017.xlsx-Sheet1-Unnamed_8
Genes (20): MAP2K1, MAP2K2, MAP2K3, MAP2K7, MAP3K4, MAP3K5, MAP3K7, MAP3K8, MAP4K1, MAP4K5, MAPK1, MAPK10, MAPK11, MAPK13, MAPK14, MAPK1IP1L, MAPK3, MAPK8, MAPK9, MAPKAPK3

Column: MCO2-7-e71146-s017.xlsx-Sheet1-Unnamed_9
Genes (50): APOL1, APOL2, APOL6, BST2, CMPK2, DDX60, DDX60L, GBP1, GBP2, GBP3, GBP4, GBP5, IFI30, IFI35, IFI44, IFI44L, IFI6, IFIH1, IFIT1, IFIT2, IFIT3, IFIT5, IFITM1, IFITM2, IFITM3, IFNGR1, IRF1, IRF4, IRF7, IRF8, IRF9, ISG15, ISG20, JAK1, JAK2, MX1, OAS1, OAS2, OAS3, PARP10, PARP12, PARP14, RIGI, SOCS1, SOCS3, STAT1, STAT2, TRIM14, TRIM21, TRIM22

Column: MCO2-7-e71146-s017.xlsx-Sheet1-Gene_signatures_used_to_characterize_CD4_T_cells
Genes (12): ACTN1, BTG1, BTG2, CCR7, FOXP1, IL7R, KLF2, KLF3, LEF1, SELL, TCF7, TOB1

Column: MCO2-7-e71146-s017.xlsx-Sheet1-Unnamed_11
Genes (31): AHR, BATF, CD300A, CD38, CD44, CD69, CX3CR1, EOMES, FAS, FGFBP2, FOS, FOSB, FOSL2, HOPX, ID2, ID3, JUN, JUNB, JUND, KLRB1, KLRD1, KLRG1, NKG7, NR4A1, NR4A2, PRDM1, RUNX3, STAT1, STAT3, TBX21, ZEB2

Column: MCO2-7-e71146-s017.xlsx-Sheet1-Unnamed_12
Genes (56): BATF, CALM1, CALM2, CALM3, CAST, CD247, CD3D, CD3E, CD3G, CD4, CSK, DOK2, DUSP1, DUSP16, DUSP2, DUSP4, FOS, FOSB, FOSL2, FYN, IRF1, JUN, JUNB, JUND, LAT, LCK, MAP2K3, MAP3K4, MAP3K8, MAP4K1, NFATC1, NFATC2, NFKB2, NFKBIA, NFKBIZ, NR4A1, NR4A2, PLEK, PTPN11, PTPN13, PTPN2, PTPN22, PTPN4, PTPN6, PTPN7, PTPRC, PTPRCAP, REL, RELB, S100A10, S100A11, S100A4, S100A6, SH2D1A, SH2D2A, ZAP70

Column: MCO2-7-e71146-s017.xlsx-Sheet1-Unnamed_13
Genes (19): CAPN2, CST7, CTSA, CTSB, CTSC, CTSD, CTSH, CTSW, GNLY, GZMA, GZMB, GZMH, GZMK, GZMM, IFNG, PLEK, PRF1, SERPINB9, TNF

Column: MCO2-7-e71146-s017.xlsx-Sheet1-Unnamed_14
Genes (23): ADAM12, ADAM19, ADAM8, CD70, CSF1, CSF2, IL10RA, IL12RB2, IL17A, IL17F, IL1R1, IL1R2, IL21, IL21R, IL26, IL2RA, IL2RB, IL2RG, IL32, IL6R, TGFB1, TGFBR2, TGFBR3

Column: MCO2-7-e71146-s017.xlsx-Sheet1-Unnamed_15
Genes (16): CCL20, CCL3, CCL4, CCL5, CCR4, CCR5, CCR6, CCR7, CCR8, CXCL13, CXCL8, CXCR3, CXCR4, CXCR5, CXCR6, XCL1

Column: MCO2-7-e71146-s017.xlsx-Sheet1-Unnamed_16
Genes (14): CCR4, CTLA4, ENTPD1, FOXP3, HAVCR2, ICOS, IKZF2, IKZF4, IL10RA, IL2RA, LAG3, PDCD1, TGFB1, TIGIT

Column: MCO2-7-e71146-s017.xlsx-Sheet1-Unnamed_17
Genes (14): CD2, CD27, CD28, CD40LG, CD44, CD48, CD84, ICOS, SLAMF1, TNFRSF18, TNFRSF1B, TNFRSF25, TNFRSF4, TNFRSF9

Column: MCO2-7-e71146-s016.xlsx-Sheet1-Stemness
Genes (81): ACTN1, ADK, AFF3, AP1AR, ARHGAP31, ARHGEF18, ARL5C, ASAP1, BTLA, CCDC28B, CD200, CD9, CDKN1B, CHD3, DAPL1, DDX60, DECR1, DNAH8, EMB, ENTREP3, EPHX1, FAAH, FAM241A, FRAT2, GPM6B, GUCY1A1, HLA-DOA, ID3, IFT80, IKZF2, IL6ST, ITGA6, IZUMO1R, IZUMO4, KBTBD11, KDM5B, KDM7A, KLF2, KLHDC1, KLHL24, LDLRAP1, LEF1, MARCKSL1, MYB, NT5E, P2RX4, PECAM1, PIK3IP1, RAB3IP, RAMP1, RASGEF1A, RGS10, RIPOR2, S1PR1, SCML4, SELL, SESN3, SHLD1, SLAMF6, SLC41A1, SLFN5, SMPDL3A, SPRY1, SSBP2, SSH2, SYNPO, TBC1D4, TCF7, TCP11L2, TENT5C, THAP3, TIMP2, TNFSF11, TOX, TP53INP1, TRIB2, TXK, UBAC2, YPEL3, ZBTB20, ZC3H12D

Column: MCO2-7-e71146-s016.xlsx-Sheet1-Activation_Effector_function
Genes (40): BATF, CD300A, CD38, CD44, CD69, CX3CR1, EOMES, FAS, FASLG, FCGR3A, FGFBP2, FOS, FOSB, HOPX, ID2, ID3, IRF4, JUN, JUNB, JUND, KLRB1, KLRD1, KLRF1, KLRG1, KLRK1, NKG7, NR4A1, NR4A2, NR4A3, PBX3, PRDM1, RUNX3, STAT1, STAT2, STAT4, STAT5A, STAT6, TBX21, ZEB2, ZNF683

Column: MCO2-7-e71146-s016.xlsx-Sheet1-Activation
Genes (98): AAR2, ABHD10, ACAT2, ACOT8, ACTR10, ADAT3, AKR1B1, ALDH3A2, ANAPC15, ANAPC5, ARPP19, ASRGL1, BBLN, CCDC127, CDCA7L, COG2, COG4, COMMD10, COMMD3, CTCF, CYB5B, DELE1, DNAAF2, DNAJC14, DOHH, DPCD, DPH6, DPY30, DRG2, DYNC1LI1, EHBP1L1, EIF2D, EIF4E2, ERP44, ETFBKMT, EXOSC4, FARSB, FKBP2, GGH, GIMAP7, GMPPB, GPAA1, GRPEL1, H1-2, HAUS5, HMGB1, HPF1, HSPA1B, INIP, KLRC2, KPNB1, LAMTOR1, LMAN1, LRRK1, LSM4, MAVS, MRPL16, MTG1, MYG1, NAGLU, NEU3, NUDT16L1, PAOX, PARL, PEX19, PMPCB, POFUT2, PTCD1, PUF60, RAD18, RAD50, RBM18, REEP4, REXO2, RIT1, SARS2, SDF2L1, SEPHS1, SERPINA3, SLBP, SLC35A1, SLC9A8, SNAPC1, SSBP1, STX18, TAF6, TARDBP, TBCC, TCEA1, THUMPD3, TMEM167A, TSPAN4, TYK2, USF1, VMP1, VPS53, ZBTB38, ZDHHC6

Column: MCO2-7-e71146-s016.xlsx-Sheet1-Dysfunction
Genes (97): ASAP1, ATP6V0D1, B3GNT2, BCL3, BCL6, BRAP, CABLES1, CACNB3, CAMK2D, CCNG2, CCR7, CD19, CD5, CD74, CERK, CLN6, CRTC3, CSNK1D, DTWD1, EIF3F, EML4, FAM168B, FAS, FBXL20, FOXO1, FRRS1, GATA3, GNA13, GPR132, GPR35, IER5, IFI16, IFI30, IFT80, IKZF2, IL2RG, INSYN2B, ISCU, ITGAE, JAK2, KDM4B, KDM5B, KLF3, LATS2, LGMN, MAN1A1, MAP2K7, MKRN1, MTMR3, MYB, NDUFV1, NOTCH2, NPEPPS, NR4A1, NSMCE1, OSBPL11, PARP3, PCGF5, PHC2, PIAS2, PIGH, PIM3, PINK1, PIP4P1, PNRC1, POU2AF1, QRICH1, RAB2A, RARA, RASGEF1B, RASSF2, RELB, RNF149, SCIN, SEC24B, SGPP1, SH2B3, SLAMF6, SLAMF7, SLC25A33, SLC28A2, SLC2A6, SNTB1, SNX18, SPI1, SPRY1, SWAP70, TAMALIN, TBC1D22B, TMEM243, TNIP1, TRAT1, TUBB2B, UTP15, WTAP, YPEL3, ZFP62

Column: MCO2-7-e71146-s014.xlsx-Sheet1-TF; MCO2-7-e71146-s003.xlsx-DEG-TF
Genes (1768): A1CF, ABCF2, ABL1, ACAA1, ACO1, ADARB1, ADNP, ADNP2, AEBP2, AFF4, AGAP2, AGGF1, AGMAT, AHCTF1, AHR, AHRR, AIRE, AKR1A1, ALX1, ALX3, ALX4, ANXA1, ANXA11, APEX1, APEX2, AR, ARFGAP1, ARG1, ARG2, ARGFX, ARID3A, ARID3B, ARID3C, ARID5A, ARID5B, ARNT, ARNT2, ARX, ASAP3, ASCC1, ASCL1, ASCL2, ASH2L, ASPSCR1, ATF1, ATF2, ATF3, ATF4, ATF5, ATF6, ATF6B, ATF7, ATOH1, ATOH7, ATOH8, AVEN, BACH1, BACH2, BAD, BANP, BARX1, BARX2, BATF, BATF3, BAX, BBX, BCL11A, BCL11B, BCL3, BCL6, BCL6B, BCLAF1, BDP1, BHLHA15, BHLHE22, BHLHE23, BHLHE40, BHLHE41, BMAL1, BMAL2, BNC1, BNC2, BOLL, BORCS8-MEF2B, BPTF, BRCA1, BRF1, BRF2, BSX, C19orf25, CANX, CARF, CAT, CBFA2T2, CBFB, CBX3, CBX7, CCDC25, CCN5, CCNT2, CD59, CDC5L, CDK2AP1, CDX1, CDX2, CEBPA, CEBPB, CEBPD, CEBPE, CEBPG, CEBPZ, CELF4, CELF5, CELF6, CENPB, CERS2, CERS3, CERS4, CERS5, CERS6, CFL2, CHD1, CHD2, CHURC1, CIC, CKMT1B, CLK1, CLOCK, CNOT3, CNOT4, CNOT6, CPEB1, CPSF4, CPTP, CREB1, CREB3, CREB3L1, CREB3L2, CREB3L4, CREB5, CREBL2, CREBZF, CREM, CRTC2, CRX, CSNK2B, CSTF2, CTBP1, CTBP2, CTCF, CTCFL, CTNNB1, CUX1, CUX2, CXXC1, CYB5R1, CYCS, DAB2, DAZAP1, DBP, DBX1, DBX2, DDIT3, DDX20, DDX4, DDX43, DDX53, DEAF1, DGCR8, DHX36, DIABLO, DIS3, DLX1, DLX2, DLX3, DLX4, DLX5, DLX6, DMAP1, DMBX1, DMC1, DMRT1, DMRT2, DMRT3, DMRTA1, DMRTA2, DMRTB1, DMRTC2, DNAJC21, DNMT1, DNMT3A, DNTTIP1, DPF1, DPRX, DR1, DRGX, DTL, DUS3L, DUSP22, DUSP26, DUX4, DUXB, E2F1, E2F2, E2F3, E2F4, E2F5, E2F6, E2F7, E2F8, E4F1, EBF1, EBF2, EBF3, EBF4, ECSIT, EDN1, EEF1AKMT3, EEF1D, EGR1, EGR2, EGR3, EGR4, EHF, EIF5A2, ELF1, ELF2, ELF3, ELF4, ELF5, ELK1, ELK3, ELK4, EMX1, EMX2, EN1, EN2, ENO1, EOMES, EP300, EPAS1, ERF, ERG, ESR1, ESR2, ESRP1, ESRP2, ESRRA, ESRRB, ESRRG, ETFB, ETS1, ETS2, ETV1, ETV2, ETV3, ETV3L, ETV4, ETV5, ETV6, ETV7, EVX1, EWSR1, EXO5, EXOSC3, EZH2, EZR, FAAP24, FANK1, FBXL19, FEV, FEZ1, FEZF1, FGF19, FHL2, FIGLA, FIP1L1, FIZ1, FLI1, FOS, FOSB, FOSL1, FOSL2, FOXA1, FOXA2, FOXA3, FOXB1, FOXC1, FOXC2, FOXD1, FOXD2, FOXD3, FOXD4, FOXD4L1, FOXD4L3, FOXD4L4, FOXD4L5, FOXE1, FOXE3, FOXF1, FOXF2, FOXG1, FOXH1, FOXI1, FOXI2, FOXI3, FOXJ1, FOXJ2, FOXJ3, FOXK1, FOXK2, FOXL1, FOXL2, FOXM1, FOXN1, FOXN2, FOXN3, FOXN4, FOXO1, FOXO3, FOXO4, FOXO6, FOXP1, FOXP2, FOXP3, FOXP4, FOXQ1, FOXS1, FUBP1, GABPA, GABPB1, GADD45A, GAR1, GATA1, GATA2, GATA3, GATA4, GATA5, GATA6, GBX1, GBX2, GCM1, GCM2, GFI1, GFI1B, GIT2, GLI1, GLI2, GLI3, GLI4, GLIS1, GLIS2, GLIS3, GLYCTK, GMEB1, GMEB2, GOT1, GPAM, GPANK1, GPD1, GRHL1, GRHL2, GRHL3, GRHPR, GSC, GSX1, GSX2, GTF2A1, GTF2A2, GTF2B, GTF2F1, GTF2H3, GTF2I, GTF2IRD1, GTF3A, GTF3C2, GTF3C5, GTPBP1, GTPBP6, GZF1, H1-10, H2AC21, H2AZ1, H2BC15, H2BC21, HAND1, HAND2, HBP1, HCFC1, HCFC2, HCLS1, HDAC1, HDAC2, HDAC3, HDAC6, HDAC8, HDX, HELT, HES1, HES2, HES4, HES5, HES6, HES7, HESX1, HEY1, HEY2, HEYL, HHAT, HHEX, HIC1, HIC2, HIF1A, HIF3A, HINFP, HIRIP3, HIVEP1, HIVEP2, HIVEP3, HLCS, HLF, HLTF, HLX, HMBOX1, HMG20A, HMG20B, HMGA1, HMGA2, HMGB1, HMGB2, HMGB3, HMGN3, HMX1, HMX2, HMX3, HNF1A, HNF1B, HNF4A, HNF4G, HNRNPA0, HNRNPA1, HNRNPC, HNRNPH3, HNRNPLL, HOMEZ, HOXA1, HOXA10, HOXA11, HOXA13, HOXA2, HOXA3, HOXA4, HOXA5, HOXA6, HOXA7, HOXA9, HOXB1, HOXB13, HOXB2, HOXB3, HOXB4, HOXB5, HOXB6, HOXB7, HOXB8, HOXB9, HOXC10, HOXC11, HOXC13, HOXC4, HOXC5, HOXC6, HOXC8, HOXC9, HOXD1, HOXD10, HOXD11, HOXD13, HOXD3, HOXD4, HOXD8, HOXD9, HP1BP3, HSF1, HSF2, HSF4, HSF5, HSPA1L, HSPA5, HTATIP2, ID1, ID2, ID4, IKZF1, IKZF2, IKZF3, IKZF4, IKZF5, IL21, IL24, ILF2, ING3, ING4, INSM1, INSM2, IRF1, IRF2, IRF3, IRF4, IRF5, IRF6, IRF7, IRF8, IRF9, IRX2, IRX3, IRX4, IRX5, IRX6, ISL1, ISL2, ISX, IVD, JAZF1, JDP2, JUN, JUNB, JUND, KAT2A, KCNIP1, KDM2A, KDM2B, KDM4A, KDM4B, KDM4C, KDM4D, KDM4E, KDM5A, KDM5B, KDM5D, KDM7A, KIF22, KLF1, KLF10, KLF11, KLF12, KLF13, KLF14, KLF15, KLF16, KLF17, KLF2, KLF3, KLF4, KLF5, KLF6, KLF7, KLF8, KLF9, KLRG1, KMT2A, KRABD5, LARP1, LARP4, LAS1L, LBX2, LCORL, LEF1, LHX1, LHX2, LHX3, LHX4, LHX5, LHX6, LHX8, LHX9, LIN28A, LIN28B, LMO2, LMX1A, LMX1B, LRRFIP1, LSM6, LTF, LUZP1, LUZP2, LYL1, MACROH2A1, MAF, MAFA, MAFB, MAFF, MAFG, MAFK, MAGEA8, MAGED4, MAGEF1, MAGOH, MAP4K2, MAPK1, MAX, MAZ, MBD1, MBD2, MBD4, MBNL2, MBTPS2, MCTP2, MDM2, MECOM, MECP2, MED30, MEF2A, MEF2B, MEF2C, MEF2D, MEIS1, MEIS2, MEIS3, MEOX1, MEOX2, MESP1, MESP2, METTL14, METTL3, MEX3C, MGA, MIEF1, MIOS, MITF, MIXL1, MKX, MLX, MLXIP, MLXIPL, MNT, MNX1, MORN1, MRPL1, MRPL2, MRPS25, MSC, MSI1, MSI2, MSRA, MSRB3, MSX1, MSX2, MTA3, MTERF1, MTF1, MTHFD1, MXD1, MXD3, MXD4, MXI1, MYB, MYBL1, MYBL2, MYC, MYCL, MYCN, MYEF2, MYF6, MYLK, MYNN, MYOD1, MYPOP, MYRF, MZF1, NAGS, NANOG, NANOGP8, NANOS1, NAP1L1, NCALD, NCBP2, NCOR1, NCOR2, NELFA, NELFB, NELFE, NEUROD1, NEUROD2, NEUROG2, NEUROG3, NF1, NFAT5, NFATC1, NFATC2, NFATC3, NFATC4, NFE2, NFE2L1, NFE2L2, NFE2L3, NFIA, NFIB, NFIC, NFIL3, NFIX, NFKB1, NFKB2, NFYA, NFYB, NFYC, NHLH1, NHLH2, NKX1-2, NKX2-2, NKX2-3, NKX2-5, NKX2-8, NKX3-1, NKX3-2, NKX6-1, NKX6-2, NKX6-3, NME1, NMI, NMRAL1, NNT, NOBOX, NOC2L, NONO, NOTO, NPAS2, NPAS4, NPDC1, NR0B1, NR1D1, NR1D2, NR1H2, NR1H3, NR1H4, NR1I2, NR1I3, NR2C1, NR2C2, NR2E1, NR2E3, NR2F1, NR2F2, NR2F6, NR3C1, NR3C2, NR4A1, NR4A2, NR4A3, NR5A1, NR5A2, NR6A1, NRF1, NRL, NUAK1, NUAK2, NUCB1, NUP107, NUP133, NXPH3, ODC1, OLIG1, OLIG2, OLIG3, ONECUT1, ONECUT2, ONECUT3, OSR1, OSR2, OTP, OTUD4, OTX1, OTX2, OVOL1, OVOL2, OVOL3, P4HB, PARP1, PATZ1, PAX1, PAX2, PAX3, PAX5, PAX6, PAX8, PAX9, PAXIP1, PBX1, PBX2, PBX3, PBX4, PCK2, PDCD11, PDE6H, PDLIM5, PDS5A, PDX1, PEG3, PGAM2, PGR, PHF2, PHF21A, PHF8, PHLDA2, PHTF1, PICK1, PIK3C3, PIR, PITX1, PITX2, PITX3, PKM, PKNOX1, PKNOX2, PLAG1, PLAGL1, PLAGL2, PLG, PML, POLD2, POLE3, POLE4, POLI, POLR2A, POLR3A, POLR3G, POU1F1, POU2AF1, POU2F1, POU2F2, POU2F3, POU3F1, POU3F2, POU3F3, POU3F4, POU4F1, POU4F3, POU5F1, POU5F1B, POU6F1, POU6F2, PPARA, PPARD, PPARG, PPARGC1A, PPP1R10, PPP2R3B, PPP5C, PQBP1, PRDM1, PRDM10, PRDM11, PRDM12, PRDM13, PRDM14, PRDM15, PRDM16, PRDM4, PRDM5, PRDM6, PRDM7, PRDM9, PRDX5, PRKAA1, PRKAA2, PRNP, PROX1, PROX2, PRRX1, PRRX2, PSMA6, PSMC2, PSMD12, PTCD1, PTF1A, PTPMT1, PUM3, PURA, PURG, R3HDM2, RAB14, RAB18, RAB2A, RAB7A, RAD21, RAN, RARA, RARB, RARG, RAX2, RB1, RBAK, RBBP5, RBBP9, RBFOX2, RBM17, RBM22, RBM3, RBM42, RBM7, RBM8A, RBMS1, RBPJ, RBPJL, RCOR1, REL, RELA, RELB, REST, RFC2, RFC3, RFX1, RFX2, RFX3, RFX4, RFX5, RFX6, RFX7, RFX8, RFXANK, RFXAP, RHOXF1, RHOXF2, RIOK2, RLF, RNASEH2C, RNF114, RNF138, RO60, RORA, RORB, RORC, RPL35, RPL6, RPP25, RPS10, RPS4X, RPS6KA5, RREB1, RTL8A, RUFY3, RUNX1, RUNX2, RUNX3, RUVBL1, RXRA, RXRB, RXRG, SALL1, SALL2, SALL3, SALL4, SAP30, SATB1, SCMH1, SCRT1, SCX, SEMA4A, SETBP1, SETDB1, SF1, SF3B1, SFPQ, SFT2D1, SHOX, SHOX2, SIM1, SIM2, SIN3A, SIRT6, SIX1, SIX2, SIX3, SIX4, SIX5, SKOR1, SKOR2, SLC18A1, SMAD1, SMAD2, SMAD3, SMAD4, SMAD5, SMAD6, SMAD7, SMAD9, SMAP2, SMARCA1, SMARCA4, SMARCA5, SMARCB1, SMARCC1, SMARCC2, SMC3, SMPX, SMUG1, SNAI1, SNAI2, SNAI3, SNAPC4, SNAPC5, SND1, SNRNP70, SNRPB2, SOCS4, SOD1, SOHLH2, SOX1, SOX10, SOX11, SOX12, SOX13, SOX14, SOX15, SOX17, SOX18, SOX2, SOX21, SOX30, SOX4, SOX5, SOX6, SOX7, SOX8, SOX9, SP1, SP100, SP110, SP2, SP3, SP4, SP5, SP6, SP7, SP8, SP9, SPAG7, SPATS2, SPDEF, SPI1, SPIB, SPIC, SPR, SPZ1, SRBD1, SREBF1, SREBF2, SRF, SRP9, SRRM3, SRY, SSBP3, SSRP1, SSX2, SSX3, STAT1, STAT2, STAT3, STAT4, STAT5A, STAT5B, STAT6, STAU2, STUB1, SUCLG1, SUPT20H, SUZ12, TAF1, TAF1A, TAF1L, TAF7, TAF9, TAGLN2, TAL1, TAL2, TBL1XR1, TBP, TBPL1, TBPL2, TBR1, TBX1, TBX10, TBX15, TBX18, TBX19, TBX2, TBX20, TBX21, TBX3, TBX4, TBX5, TBX6, TCEAL2, TCEAL6, TCF12, TCF15, TCF21, TCF23, TCF24, TCF3, TCF4, TCF7, TCF7L1, TCF7L2, TCFL5, TEAD1, TEAD2, TEAD3, TEAD4, TEF, TERF1, TERF2, TET1, TFAM, TFAP2A, TFAP2B, TFAP2C, TFAP2D, TFAP2E, TFAP4, TFCP2, TFCP2L1, TFDP1, TFDP2, TFE3, TFEB, TFEC, TFF3, TGIF1, TGIF2, TGIF2LX, THAP1, THAP11, THAP12, THAP5, THOC2, THRA, THRB, TIA1, TIMELESS, TIMM44, TIMM8A, TLX1, TLX2, TMEM33, TOB2, TOPORS, TP53, TP63, TP73, TPI1, TPPP, TRAF4, TRIM21, TRIM24, TRIM28, TRIM33, TRIM66, TRIM69, TRIP10, TRMO, TRMT1, TRPS1, TSC22D4, TSN, TSNAX, TULP1, TWIST1, TWIST2, U2AF1, UBB, UBE2K, UBE2V1, UBP1, UBTF, UBXN1, UGP2, UQCRB, USF1, USF2, USP39, UTP18, VAMP3, VAX1, VAX2, VDR, VENTX, VEZF1, VPS4B, VPS72, VSX1, WDR83, WRNIP1, WT1, XBP1, XG, XPA, XRCC1, XRCC4, YBX1, YEATS4, YOD1, YWHAE, YWHAZ, YY1, YY2, ZBED1, ZBED6, ZBTB1, ZBTB11, ZBTB12, ZBTB14, ZBTB16, ZBTB17, ZBTB18, ZBTB2, ZBTB20, ZBTB22, ZBTB24, ZBTB25, ZBTB26, ZBTB3, ZBTB32, ZBTB33, ZBTB34, ZBTB35, ZBTB37, ZBTB38, ZBTB39, ZBTB4, ZBTB40, ZBTB41, ZBTB42, ZBTB43, ZBTB44, ZBTB45, ZBTB46, ZBTB47, ZBTB48, ZBTB49, ZBTB5, ZBTB6, ZBTB7A, ZBTB7B, ZBTB7C, ZBTB8B, ZC3H11A, ZC3H7A, ZCCHC14, ZCCHC17, ZDHHC15, ZDHHC24, ZDHHC5, ZEB1, ZEB2, ZFHX2, ZFHX3, ZFP1, ZFP14, ZFP2, ZFP28, ZFP3, ZFP30, ZFP37, ZFP41, ZFP42, ZFP57, ZFP62, ZFP64, ZFP69, ZFP69B, ZFP82, ZFP90, ZFP91, ZFP92, ZFPM1, ZFX, ZFY, ZHX1, ZHX2, ZHX3, ZIC1, ZIC2, ZIC4, ZIC5, ZIK1, ZIM2, ZIM3, ZKSCAN1, ZKSCAN3, ZKSCAN4, ZKSCAN5, ZKSCAN7, ZKSCAN8, ZMAT2, ZMAT4, ZMIZ1, ZNF10, ZNF100, ZNF101, ZNF107, ZNF112, ZNF114, ZNF117, ZNF12, ZNF121, ZNF124, ZNF132, ZNF133, ZNF134, ZNF135, ZNF136, ZNF138, ZNF14, ZNF140, ZNF141, ZNF143, ZNF146, ZNF148, ZNF154, ZNF155, ZNF157, ZNF16, ZNF160, ZNF165, ZNF169, ZNF17, ZNF174, ZNF175, ZNF177, ZNF18, ZNF180, ZNF181, ZNF182, ZNF184, ZNF189, ZNF19, ZNF195, ZNF197, ZNF2, ZNF20, ZNF200, ZNF202, ZNF205, ZNF207, ZNF208, ZNF211, ZNF212, ZNF213, ZNF214, ZNF215, ZNF217, ZNF219, ZNF22, ZNF221, ZNF222, ZNF223, ZNF224, ZNF225, ZNF226, ZNF227, ZNF229, ZNF23, ZNF230, ZNF232, ZNF233, ZNF234, ZNF235, ZNF236, ZNF239, ZNF24, ZNF248, ZNF25, ZNF250, ZNF251, ZNF253, ZNF254, ZNF256, ZNF257, ZNF26, ZNF260, ZNF263, ZNF264, ZNF266, ZNF267, ZNF273, ZNF274, ZNF275, ZNF276, ZNF28, ZNF280A, ZNF280B, ZNF280D, ZNF281, ZNF282, ZNF283, ZNF284, ZNF285, ZNF286A, ZNF287, ZNF296, ZNF3, ZNF30, ZNF300, ZNF302, ZNF304, ZNF311, ZNF316, ZNF317, ZNF319, ZNF32, ZNF320, ZNF322, ZNF324, ZNF324B, ZNF326, ZNF329, ZNF331, ZNF333, ZNF334, ZNF335, ZNF337, ZNF33A, ZNF33B, ZNF34, ZNF341, ZNF343, ZNF345, ZNF35, ZNF350, ZNF354A, ZNF354B, ZNF354C, ZNF358, ZNF362, ZNF366, ZNF367, ZNF37A, ZNF382, ZNF383, ZNF384, ZNF385A, ZNF385D, ZNF391, ZNF394, ZNF396, ZNF397, ZNF398, ZNF404, ZNF407, ZNF408, ZNF41, ZNF410, ZNF414, ZNF415, ZNF416, ZNF417, ZNF418, ZNF419, ZNF420, ZNF423, ZNF425, ZNF426, ZNF429, ZNF43, ZNF430, ZNF431, ZNF432, ZNF433, ZNF436, ZNF438, ZNF439, ZNF44, ZNF440, ZNF441, ZNF442, ZNF443, ZNF444, ZNF445, ZNF449, ZNF45, ZNF451, ZNF454, ZNF460, ZNF461, ZNF467, ZNF468, ZNF470, ZNF471, ZNF479, ZNF48, ZNF480, ZNF483, ZNF484, ZNF485, ZNF486, ZNF490, ZNF491, ZNF492, ZNF493, ZNF496, ZNF497, ZNF500, ZNF501, ZNF502, ZNF503, ZNF506, ZNF507, ZNF510, ZNF513, ZNF514, ZNF516, ZNF517, ZNF519, ZNF521, ZNF524, ZNF525, ZNF526, ZNF527, ZNF528, ZNF529, ZNF530, ZNF532, ZNF534, ZNF536, ZNF540, ZNF541, ZNF543, ZNF544, ZNF546, ZNF547, ZNF548, ZNF549, ZNF550, ZNF551, ZNF552, ZNF554, ZNF555, ZNF556, ZNF557, ZNF558, ZNF559, ZNF560, ZNF561, ZNF562, ZNF563, ZNF564, ZNF565, ZNF566, ZNF567, ZNF568, ZNF569, ZNF57, ZNF570, ZNF571, ZNF572, ZNF573, ZNF574, ZNF575, ZNF577, ZNF578, ZNF579, ZNF580, ZNF581, ZNF582, ZNF583, ZNF584, ZNF585A, ZNF585B, ZNF586, ZNF587, ZNF589, ZNF592, ZNF594, ZNF595, ZNF596, ZNF597, ZNF598, ZNF599, ZNF600, ZNF605, ZNF606, ZNF607, ZNF610, ZNF611, ZNF613, ZNF614, ZNF615, ZNF616, ZNF619, ZNF620, ZNF621, ZNF622, ZNF623, ZNF624, ZNF625, ZNF626, ZNF627, ZNF628, ZNF629, ZNF630, ZNF639, ZNF641, ZNF646, ZNF648, ZNF649, ZNF652, ZNF653, ZNF654, ZNF655, ZNF658, ZNF66, ZNF660, ZNF662, ZNF664, ZNF665, ZNF667, ZNF668, ZNF669, ZNF670, ZNF671, ZNF672, ZNF674, ZNF675, ZNF676, ZNF677, ZNF678, ZNF679, ZNF680, ZNF681, ZNF682, ZNF683, ZNF684, ZNF687, ZNF688, ZNF689, ZNF69, ZNF691, ZNF692, ZNF695, ZNF696, ZNF697, ZNF699, ZNF70, ZNF700, ZNF701, ZNF704, ZNF705A, ZNF706, ZNF707, ZNF708, ZNF709, ZNF71, ZNF710, ZNF711, ZNF713, ZNF714, ZNF716, ZNF717, ZNF718, ZNF721, ZNF726, ZNF727, ZNF729, ZNF730, ZNF732, ZNF735, ZNF736, ZNF74, ZNF740, ZNF746, ZNF749, ZNF75A, ZNF75D, ZNF76, ZNF761, ZNF763, ZNF764, ZNF765, ZNF766, ZNF768, ZNF77, ZNF770, ZNF771, ZNF772, ZNF773, ZNF774, ZNF775, ZNF776, ZNF777, ZNF778, ZNF780A, ZNF780B, ZNF782, ZNF784, ZNF785, ZNF786, ZNF787, ZNF789, ZNF79, ZNF790, ZNF791, ZNF792, ZNF793, ZNF799, ZNF8, ZNF80, ZNF800, ZNF805, ZNF808, ZNF81, ZNF813, ZNF814, ZNF816, ZNF821, ZNF823, ZNF829, ZNF83, ZNF830, ZNF831, ZNF835, ZNF836, ZNF837, ZNF84, ZNF841, ZNF844, ZNF845, ZNF846, ZNF85, ZNF853, ZNF860, ZNF875, ZNF878, ZNF879, ZNF880, ZNF883, ZNF891, ZNF90, ZNF91, ZNF92, ZNF93, ZNF98, ZNF99, ZRSR2, ZSCAN1, ZSCAN10, ZSCAN12, ZSCAN16, ZSCAN18, ZSCAN2, ZSCAN20, ZSCAN21, ZSCAN22, ZSCAN23, ZSCAN25, ZSCAN26, ZSCAN29, ZSCAN30, ZSCAN31, ZSCAN32, ZSCAN4, ZSCAN5A, ZSCAN5B, ZSCAN9, ZSWIM1, ZXDA, ZXDB, ZXDC

Column: MCO2-7-e71146-s014.xlsx-Sheet1-ICG; MCO2-7-e71146-s005.xlsx-Sheet1-Gene_name
Genes (93): ADORA2A, BTLA, BTN2A1, BTN2A2, BTN3A1, BTNL3, BTNL9, CD160, CD2, CD200, CD200R1, CD209, CD226, CD244, CD27, CD274, CD276, CD28, CD40, CD40LG, CD44, CD47, CD48, CD70, CD80, CD86, CD96, CEACAM1, CTLA4, CXCR6, DLX3, EMP2, HAVCR1, HAVCR2, HHLA2, HLA-A, HLA-B, HLA-C, HLA-DMA, HLA-DMB, HLA-DOA, HLA-DOB, HLA-DPA1, HLA-DPB1, HLA-DQA1, HLA-DQB1, HLA-DRA, HLA-DRB1, HLA-DRB5, HLA-E, HLA-F, HLA-G, ICOS, ICOSLG, IDO1, IDO2, IGSF11, KIR2DL1, KIR2DL3, KIR2DL4, KIR3DL1, KIR3DL2, KIR3DL3, LAG3, LAIR1, LGALS9, MYLK, NECTIN2, NRP1, PDCD1, PDCD1LG2, PHB2, PVR, SIRPA, SLAMF1, TDO2, TIGIT, TIMD4, TMIGD2, TNFRSF12A, TNFRSF14, TNFRSF18, TNFRSF25, TNFRSF4, TNFRSF8, TNFRSF9, TNFSF14, TNFSF15, TNFSF18, TNFSF4, TNFSF9, VSIR, VTCN1

Column: MCO2-7-e71146-s013.xlsx-Sheet1-Gene_name
Genes (120): ABCB1, ADAM19, AHCY, AHNAK, AHR, ALCAM, AMACR, ANXA4, ARL4A, BATF, BATF3, BCL2, BHLHE40, BMPR2, CAPG, CASP3, CCND2, CCR4, CD44, CD48, CD79B, CD81, CD83, CDC42SE2, CDKN1C, CISH, COCH, CSF1, CSF2, CST7, CTLA4, CTSZ, CYFIP1, DCPS, FAH, FGL2, FURIN, GABARAPL1, GALM, GBP4, GPR65, GPX4, GSTO1, HIPK2, HOPX, HUWE1, ICOS, IFITM3, IFNGR1, IGF2R, IKZF2, IKZF4, IL10RA, IL13, IL18R1, IL1R2, IL2RA, IL2RB, IL33R, IL4R, IRF4, ITGAE, ITGAV, KLF6, LCLAT1, LRIG1, LRRC8C, LTB, MAP3K8, MAPKAPK2, MXD1, MYO1E, NCOA3, NDRG1, NFIL3, NFKBIZ, NOP2, ODC1, P2RX4, P4HA1, PHLDA1, PHTF2, PIM1, PLAGL1, PLEC, PLIN2, PNP, PRKCH, PRNP, PTRH2, RABGAP1L, RGS16, RHOB, RHOH, RNH1, RORA, SELL, SERPINC1, SLC2A3, SNX14, SNX9, SOCS1, SOCS2, SPP1, SPRED2, SYNGR2, SYT11, TIAM1, TNFRSF18, TNFRSF1B, TNFRSF4, TNFRSF8, TNFRSF9, TNFSF10, TRAF1, TTC39B, UCK2, UMPS, WLS, XBP1
